Paper: PMC5058695
Source: Rummagene, which extracts columns of genes from supplementary tables. Genes are given as human symbols even where the study used another organism, and not in the table's order.

Column: oncotarget-07-30492.nxml--Gene
Caption: patients (90%) whose DNA was of adequate quality harbored at least one mutation (Table **2**)  Mutations observed in 70 MDS patientsRAD21RARARETRUNX1SETBP1SF3A1SF3B1SMC1ASMC3SRSF2STAG2SUZ12TET2TIMM50TNFAIP3TP53U2AF1UMODL1ZRSR2
Genes (21): ABL1 ASXL1 BCOR BCORL1 CALR CBLC CDH23 CDH3 CREBBP CSF3R CSNK1A1 CTCF CTNNA1 CUX1 DNMT3A ENG EP300 ETV6 EZH2 GATA1 GATA2

Column: oncotarget-07-30492.nxml--Gene_1
Genes (21): GCAT IDH1 IDH2 IRF1 JAK1 JAK2 KIT KMT2A KRAS MECOM NF1 NOTCH1 NRAS NTRK1 NUP98 PBRM1 PDGFRA PDGFRB PHF6 PHLPP1 PTPN11

Column: oncotarget-07-30492.nxml--Gene_2
Genes (19): RAD21 RARA RET RUNX1 SETBP1 SF3A1 SF3B1 SMC1A SMC3 SRSF2 STAG2 SUZ12 TET2 TIMM50 TNFAIP3 TP53 U2AF1 UMODL1 ZRSR2
